Paper: PMC2600775
Source: Rummagene, which extracts columns of genes from supplementary tables. Genes are given as human symbols even where the study used another organism, and not in the table's order.

Column: v1.xml-Table_1-Receptor
Genes (5): S1PR5 S1PR1 S1PR4 S1PR3 S1PR2
